Gene lists read by software from the paper's tables and supplementary files (Rummagene). Names were converted to human gene symbols, whatever the organism studied; row order is not kept.

Genes (18): CA14 CTAGE15 FETUB FGF19 FOXP3 GSTT1 INHBB LGI4 MFSD2A MLLT11 ROS1 RTP3 SLC51A SLC51B TCEA2 UBXN10 UGT2B10 UROC1
Column: v1.xml-Table_1-Top_Up-regulated_Genes

Genes (20): ADAMTSL2 ADH1C ASPG C5AR2 CRCT1 CYP2E1 CYP4F22 CYP7A1 H2BC11 IGFALS LIME1 METRNL MT1H NPW PTBP2 S100A3 SLC13A5 TAPBP TEDC1 UGT1A7
Column: v1.xml-Table_1-Unnamed_4

Paper: PMC5191970
